Gene lists read by software from the paper's tables and supplementary files (Rummagene). Names were converted to human gene symbols, whatever the organism studied; row order is not kept.

Genes (11): CHMP3, CHMP5, CHMP6, CHMP7, IST1, PDCD6IP, TSG101, VPS25, VPS36, VPS4A, VTA1
Column: fcell-08-00169.nxml--Unnamed_1

Paper: PMC7169423
